Paper: PMC12116334
Source: Rummagene, which extracts columns of genes from supplementary tables. Genes are given as human symbols even where the study used another organism, and not in the table's order.

Column: DataSheet1.csv--x
Genes (108): NDUFS1 CHD4 TLN1 EPAS1 SLC3A2 ATXN10 MYH4 CNOT12 DSTN ARMC6 NSUN2 FANCI SAMM50 NDUFB10 GYS1 PCBP2 SPART OXSM NDUFB11 PPIH HNRNPH1 TARDBP ME1 HNRNPU EMILIN1 GLUD1 MYH7 PRDX1 NDUFA10 NDUFA11 NCKAP1 SART3 NLN NDUFB6 MYH9 CNOT1 RNH1 CYFIP1 RUFY1 ANP32E MYL6 MYH8 ARNT BOP1 MYH13 CHCHD3 RPN1 PML PPM1F DBN1 MYL6B SLC7A11 NDUFC1 MYH7B ACTN2 PCBP1 ATG5 UBASH3B CD2AP NDUFS2 LRPPRC LGALS13 NIPBL HNRNPA3 HNRNPH2 STRAP ACTN3 HNRNPM CAPZB SAFB PRC1 SQSTM1 MYH11 SAFB2 NUBPL INF2 MYH6 SMPD4 TM9SF2 AAAS FLNC AJAP1 ZHX2 IPO4 PCBP3 MRPS17 FLNA RRP1 FLNB ACTN4 ACTB IQGAP1 MYH14 MYH1 DHX9 GTF2I TRIP6 IPO7 ACTN1 MYH10 HNRNPH3 MYH3 SCO2 RPA1 TLN2 PDLIM1 GCN1 MYH2

Column: DataSheet3.csv--Unnamed_0
Genes (45): PDE4D RARRES1 PMEPA1 ITGB1 STX7 FOXA1 PRKAA1 RPS28 SLC6A14 PXDN GALNT7 PPP1R3B MAP4K1 SMOC1 MCTP2 LOXL2 S100P TFPI SERPINA3 FBN1 TMEM92 COL4A2 COL4A1 GPRC5A C1GALT1 TC2N MSRB3 ROCK2 STEAP4 PLEKHA6 SULF1 HSPB1 COL3A1 FSTL1 PAPSS2 SOCS1 ATP11A ARHGAP29 CXCL2 PTP4A1 SFRP1 POLRMT TCF12 CHIT1 DMBT1

Column: Table1.xlsx-Sheet1-x
Genes (30): HMGN1 FPR2 CLEC7A PPIA FPR1 IFIH1 CALR CGAS TLR3 TLR4 AIM2 TLR2 TLR9 CASR AGER NLRP3 BCL2 PANX1 ROCK1 HMGB1 CLEC4E TLR7 IL1A P2RY2 HSPA4 IL33 P2RX7 HSP90AA1 RIGI TREM1
